Paper: PMC6881650
Source: Rummagene, which extracts columns of genes from supplementary tables. Genes are given as human symbols even where the study used another organism, and not in the table's order.

Column: mmc1.docx-0-Gene
Genes (11): KLF4, BCL6, SSH2, ICAM1, BATF, MCL1, JUNB, BCL3, STAT3, SOCS3, CDK5RAP3
